Paper: PMC13566780
Source: Rummagene, which extracts columns of genes from supplementary tables. Genes are given as human symbols even where the study used another organism, and not in the table's order.

Column: v1.xml-Table_1-Gene
Genes (14): ASCL1 CDH1 CHGA ENO2 EZH2 GAPDH HMOX1 ILF3 KLK3 NCAM1 PPIA SAFB SYP TP53
